Paper: PMC4748475
Gene lists read by software from the paper's tables and supplementary files (Rummagene). Names were converted to human gene symbols, whatever the organism studied; row order is not kept.

Column: 13287_2016_Article_275.nxml--Closest_Gene
Caption: off-target sequences of the nucleases throughout the genome. PROGNOS results are summarized in Table **5**  PROGNOS results for prediction of pF508del_TALENs off-targetsCFTRTECRLPALM2-AKAP2ZNF714NLRP1LINC00550MPDZKCNE4MAMDC2FGF20KIAA1009CDKAL1TMEM207ATP11AWRNPDHA2
Genes (15): ATP11A CDKAL1 CEP162 CFTR FGF20 KCNE4 MAMDC2 MPDZ NLRP1 PALM2AKAP2 PDHA2 TECRL TMEM207 WRN ZNF714
